Paper: PMC12183885
Gene lists read by software from the paper's tables and supplementary files (Rummagene). Names were converted to human gene symbols, whatever the organism studied; row order is not kept.

Column: 40164_2025_681_MOESM1_ESM.pdf-26-Histone_H2A_X
Genes (19): ACTB, BAX, BCL2, BLM, BMF, BRCA1, BRCA2, DCLRE1A, FANCD2, GADD45A, HRK, MCL1, NUDT1, POLQ, RAD51, RRM2B, TP53, XRCC1, ZHX2
